Gene lists read by software from the paper's tables and supplementary files (Rummagene). Names were converted to human gene symbols, whatever the organism studied; row order is not kept.

Genes (11): RPL37A, MGP, STC2, IL6ST, BIRC5, DHCR7, AZGP1, CALM2, RBBP8, UBE2C, OAZ1
Column: 1471-2407-12-456.nxml--Gene
Caption: analyzed (dilutions up to 2-7), the HBB assay up to dilution step 2-6 (Table **3**)  Verification of linear dynamic range and PCR efficiency at the molecular-pathological laboratory at the CharitéAZGP1CALM2BIRC5DHCR7IL6STMGPOAZ1RBBP8STC2UBE2CRPL37AHBBV2

Paper: PMC3534340
